Paper: PMC8748193
Source: Rummagene, which extracts columns of genes from supplementary tables. Genes are given as human symbols even where the study used another organism, and not in the table's order.

Column: 41592_2021_1328_MOESM3_ESM.xlsx-gRNAs-gene_target
Caption: KO approach. As such, we targeted the expression of five genes with roles in HIV-**1**  Worksheet tab 1 ‘gRNAs’, sequence and more detailed information of the gRNAs used. Worksheet tab 2 ‘Primer’, sequence and more detailed information of the primer used. Worksheet tab 3 ‘KI templates’, sequence and more detailed information of the knock in templates used. Worksheet tab 4 ‘Off-Target loci’, sequence and more detailed information of the considered off-target sites
Genes (7): BATF, CD4, CD46, CPSF6, CXCR4, MX2, SAMHD1

Column: 41592_2021_1328_MOESM3_ESM.xlsx-Off_Target_loci-gRNA
Genes (5): CD4, CD46, CPSF6, CXCR4, SELPLG

Column: 41592_2021_1328_MOESM3_ESM.xlsx-Off_Target_loci-Off_Target
Genes (19): ABLIM1, ANTXR1, ATP13A4, ATP8A2, CR1L, DLC1, DOK6, EIF4EBP2, FANCA, IBA57, LIMK2, MAPT, MECR, PRICKLE2, PTPRN2, SGCZ, SUB1, SYNE2, TTC7A
